Paper: PMC10158011
Gene lists read by software from the paper's tables and supplementary files (Rummagene). Names were converted to human gene symbols, whatever the organism studied; row order is not kept.

Column: 12894_2023_Article_1258.nxml--Gene_markers
Caption: To further analyze the role of NUF**2**  Correlation analysis between Nuf2 and biomarker genes of immune cells in ccRCCP-ValueCD8ACD8BCD3DCD3ECD2CD19CD79ACD86CD115CCL2CD68IL10NOS2IRF5PTGS2CD163VSIG4MS4A4ACD66bCD11bCCR7KIR2DL1KIR2DL3KIR2DL4KIR3DL2KIR3DL3KIR2DS4HLA-DPB1HLA-DQB1HLA-DRAHLA-DPA1CD11cT-betSTAT4STAT1IFN-γTNF-aGATA3STAT6STAT5AIL13BCL6IL21STAT3IL17AFOXP3CCR8STAT5BTGFB1PD-1CTLA4LAG3TIM-3GZMBTOXTIGIT
Genes (51): TGFB1, VSIG4, STAT5A, CD79A, IL13, IL21, KIR2DL1, STAT5B, TBX21, KIR3DL3, STAT4, STAT1, CD2, BCL6, MS4A4A, CD3D, CCL2, CTLA4, IRF5, CD19, KIR2DL4, TOX, STAT3, FOXP3, CD68, GATA3, HLA-DRA, GZMB, IL10, CD8A, CD3E, IL17A, CSF1R, KIR2DL3, HLA-DQB1, NOS2, TNF, LAG3, CCR7, TIGIT, CD86, CD163, PTGS2, KIR3DL2, HLA-DPA1, STAT6, HLA-DPB1, CEACAM8, CCR8, KIR2DS4, CD8B
